Paper: PMC10561046
Source: Rummagene, which extracts columns of genes from supplementary tables. Genes are given as human symbols even where the study used another organism, and not in the table's order.

Column: BLOODA_ADV-2023-009742-mmc2.xlsx-20220406_291_germline_paired_gn-Gene_Name; BLOODA_ADV-2023-009742-mmc2.xlsx-20220406_291_germline_paired_gn-Gene_ID
Caption: Supplemental Data 1
Genes (110): ABL1, ARID1A, ARID1B, ASXL1, ATG2B, ATM, BIRC6, BRCA1, BRCA2, BRD4, BRINP3, BUB1B, CARD11, CD79A, CEBPA, CHD2, CHEK2, CREBBP, CSF1R, CSF3R, CTC1, CTCF, CUX1, CXCR4, DDX41, DDX54, DHX29, DNAH5, DNAH9, DNAJC21, DOCK8, EED, EFL1, EP300, ERBB4, ERCC4, ERCC6L2, ETV6, EZH2, FANCA, FANCC, FANCD2, FANCE, FANCM, FAT1, FAT4, FBXW7, FLT3, FOXO1, GATA3, GNAS, GRHL2, HAX1, HCLS1, HRAS, IDH1, IDH2, IGLL5, IKZF3, JAK1, JAK2, KDM6A, KIT, KMT2C, KMT2D, LAPTM5, LIG4, LLGL2, MED12, MGA, MLH1, MSH6, MYC, NAF1, NBN, NF1, NLRP2, NOTCH1, NOTCH2, NPAT, NXF1, PDGFRA, PIK3CD, PLCG2, PRPF8, PTCH1, RAD51C, RAF1, RELN, RPL36, RPS19, SAMD9L, SBDS, SETD2, SF1, SH2B3, SOCS1, SPEN, SRP72, SRSF2, STX11, STXBP2, SYK, SYNE1, TCF3, TCF4, TINF2, TNFAIP3, VAV1, ZBTB7A
